Source: Rummagene, which extracts columns of genes from supplementary tables. Genes are given as human symbols even where the study used another organism, and not in the table's order.

Genes (16): ATP2A2, CACNA1C, DKK1, EOMES, GATA4, GSC, HPRT1, MESP1, MYH6, MYH7, MYL2, MYL7, NKX2-5, NODAL, TBXT, TNNT2
Column: pone.0126259.s005.docx-0-Unnamed_0
Caption: expressed relative to that of β-actin. Primers used for quantitative PCR are listed in **S1 Table**  Human and zebrafish primer sequences for quantitative RT-PCR.(DOCX)  Click here for additional data file

Paper: PMC4433280
